Paper: PMC12387339
Source: Rummagene, which extracts columns of genes from supplementary tables. Genes are given as human symbols even where the study used another organism, and not in the table's order.

Column: jimaging-11-00257.nxml-Table_1-Unnamed_0; jimaging-11-00257.nxml-Table_2-Accommodative_Demand; jimaging-11-00257.nxml-Table_4-0_D_vs_1_D_vs_3D_vs_5D_Eccentricity_p-Values
Genes (5): TG, PRB3, BAG6, GPANK1, C6orf47
